Paper: PMC10648646
Gene lists read by software from the paper's tables and supplementary files (Rummagene). Names were converted to human gene symbols, whatever the organism studied; row order is not kept.

Column: 12931_2023_2555_MOESM3_ESM.xlsx-L7_vs_Ct_results-ENSEMBL_ID
Caption: Supplementary Material 3
Genes (50): ADAMTS8 AGER ALOX15 ANXA8L1 AQP4 ASPM BIRC5 C1QA CACNG6 CCNB2 CDC20 CDCA2 CKAP2L CKS2 COL24A1 COL3A1 DLG2 FGFR4 GKN2 H3C3 H4C13 HSPA6 IFI6 IGLL5 INMT ITLN2 JCHAIN KIF4A KIFC1 LMCD1 LRRN4 MYBL2 MZB1 NALF2 NKD1 NRK OLFM4 PGF PLAC8 SH3TC2 SPHKAP SYNDIG1 TERT TLL2 TMT1B TSPY10 TUBA3D TUBA3E TUBB3 UPK3B

Column: 12931_2023_2555_MOESM3_ESM.xlsx-L7_vs_Ct_results-symbol
Caption: Supplementary Material 3
Genes (51): ADAMTS8 AGER ALOX15 ANXA8L1 AQP4 ASPM BIRC5 C1QA CACNG6 CCNB2 CDC20 CDCA2 CKAP2L CKS2 COL24A1 COL3A1 DLG2 FGFR4 GKN2 H3C3 H4C13 HSPA6 IFI6 IGLL5 INMT ITLN2 JCHAIN KIF4A KIFC1 LMCD1 LRRN4 MT-ND2 MYBL2 MZB1 NALF2 NKD1 NRK OLFM4 PGF PLAC8 SH3TC2 SPHKAP SYNDIG1 TERT TLL2 TMT1B TSPY10 TUBA3D TUBA3E TUBB3 UPK3B

Column: 12931_2023_2555_MOESM4_ESM.xlsx-H7_vs_Ct_results-ENSEMBL_ID; 12931_2023_2555_MOESM4_ESM.xlsx-H7_vs_Ct_results-symbol
Caption: Supplementary Material 4
Genes (161): AASS ABCA5 ADAM12 ADAMTS8 ADGRA2 ADH1B ADHFE1 AFG3L2 ALDH1A1 ALOX12 ALOX15 ALPL ANXA8 ANXA8L1 ARG1 ARHGAP10 ARHGEF6 ATP1A2 ATP2A2 ATP8B4 BCKDHA BGN BHLHA15 BIRC5 BPI CACNA1G CBARP CCL19 CCNB2 CDC20 CDCA2 CDCA3 CDCA8 CDON CDT1 CEACAM1 CEACAM8 CEBPE CERCAM CFAP251 CFAP61 CFL2 CHRDL1 CKAP2L CKS2 CLEC11A COL1A1 COL3A1 COL5A1 CTHRC1 CTSG CXCR1 DEFA4 DLG2 ECT2L ELANE EOGT FCGR3A FCGR3B FHL1 FOXM1 GLMP GP9 GPAM GPRC5D H1-5 H2AC11 H2AC13 H2AC16 H3C12 H3C14 H3C15 H3C2 H3C3 H3C8 H4C12 H4C13 HMMR HSPA12A HSPB6 ICAM3 IGF1 IGLL5 IGSF10 IL1R2 INMT ITGA2B ITLN1 ITLN2 JPH3 KCNB1 KIFC1 KNL1 LAPTM5 LDB3 LMBRD2 LONRF1 LRRC39 MAGED4B MAOB MAP3K20 MEIS3 MKI67 MMP8 MMP9 MPO MPV17L MUC21 MYBL2 MYOM1 MYOM2 NEK10 NPHP1 NRM ODAD2 OLFM4 ORM1 PAIP2B PF4 PGD PGLYRP1 PI15 PI3 PLD3 PLIN4 PRTN3 PYCR1 PYGM RGL4 S100A8 SCGB1A1 SEMA3C SIGLEC5 SLC16A1 SLC16A3 SLC20A2 SLIT2 SMPD3 SPACA9 TERT TFPI2 THBS2 TK1 TMCC2 TNFRSF10C TP63 TPPP3 TPX2 TRIM47 TSPAN6 TSPO TSPY10 TTYH3 TUBB3 UPK1B USP53 WDR38 XPA XPO4 ZDHHC19 ZNF467

Column: 12931_2023_2555_MOESM2_ESM.xlsx-table_S3-ID
Caption: Supplementary Material 2
Genes (23): CORIN CYP2J2 FHL2 FHOD3 HAND1 HAND2 MSC MYBPC3 MYL3 MYLK3 NEBL PKP2 PLN POPDC2 RYR2 SLC4A3 SLC8A1 SORBS2 TBX20 TMIGD3 TNNI3 TNNI3K TNNT2

Column: 12931_2023_2555_MOESM5_ESM.xlsx-L7_vs_H7_results-ENSEMBL_ID
Caption: (elastic fibres). Lung tissue was immunostained using anti-Fibronectin, anti-Versican, anti-Decorin, and anti-TGF-β antibodies. Table **S1**  Supplementary Material 5
Genes (42): ACE2 ADAM23 AP4S1 AQP4 CDH2 CDIN1 COX7A1 COX7B CSDC2 CXCL8 EMID1 FABP3 FGF12 GKN2 HCAR3 IGF2 IL1R2 INSYN1 ITGB3 MFSD2B MMP9 MS4A3 MTUS2 NALF2 NCAM1 NTN1 PI3 PLA2G5 PPBP PTGDS PTPN5 PXDNL SH3RF2 SHISA6 SLC25A4 SNURF SOBP SPHKAP TLL2 TUBA3D TUBA3E VAT1L

Column: 12931_2023_2555_MOESM5_ESM.xlsx-L7_vs_H7_results-symbol
Caption: (elastic fibres). Lung tissue was immunostained using anti-Fibronectin, anti-Versican, anti-Decorin, and anti-TGF-β antibodies. Table **S1**  Supplementary Material 5
Genes (43): ACE2 ADAM23 AP4S1 AQP4 CDH2 CDIN1 COX7A1 COX7B CSDC2 CXCL8 EMID1 FABP3 FGF12 GKN2 HCAR3 IGF2 IL1R2 INSYN1 ITGB3 MFSD2B MMP9 MS4A3 MT-ND2 MTUS2 NALF2 NCAM1 NTN1 PI3 PLA2G5 PPBP PTGDS PTPN5 PXDNL SH3RF2 SHISA6 SLC25A4 SNURF SOBP SPHKAP TLL2 TUBA3D TUBA3E VAT1L

Column: 12931_2023_2555_MOESM5_ESM.xlsx-Enrichment_GO_MF_DOWN-geneID
Caption: (elastic fibres). Lung tissue was immunostained using anti-Fibronectin, anti-Versican, anti-Decorin, and anti-TGF-β antibodies. Table **S1**  Supplementary Material 5
Genes (6): AQP4 IL1R2 ITGB3 MFSD2B PI3 PPBP
